Paper: PMC11025605
Gene lists read by software from the paper's tables and supplementary files (Rummagene). Names were converted to human gene symbols, whatever the organism studied; row order is not kept.

Column: v319.xml-Table_1-Unnamed_0
Genes (17): BRD1 CELSR1 GRAMD4 MAPK8IP2 PHF21B PIM3 PLXNB2 PRR5 SCUBE1 SMC1B SREBF2 SULT4A1 TBC1D22A TCF20 TRABD XRCC6 ZBED4

Column: v319.xml-Table_2-Gene
Genes (7): BRD1 CELSR1 PHF21B PLXNB2 SHANK3 SULT4A1 TCF20
